Source: Rummagene, which extracts columns of genes from supplementary tables. Genes are given as human symbols even where the study used another organism, and not in the table's order.

Genes (5): CRHR2, NR3C2, IL6, IL10, CRHR1
Column: ijms-21-05212.nxml--Unnamed_0
Caption: between 57 and 61 °C. The oligonucleotide sequences of the primers are summarised in **Table 5**  Genes, primer sequences and amplicon sizesMRGRCRHR1CRHR2TNF-αIL-6IL-10ACTB *TBP *

Genes (7): IL6, NR3C2, CRHR2, TBP, CRHR1, ACTB, IL10
Column: ijms-21-05212.nxml--Gene
Caption: between 57 and 61 °C. The oligonucleotide sequences of the primers are summarised in **Table 5**  Genes, primer sequences and amplicon sizesMRGRCRHR1CRHR2TNF-αIL-6IL-10ACTB *TBP *

Paper: PMC7432595
